Paper: PMC9458123
Source: Rummagene, which extracts columns of genes from supplementary tables. Genes are given as human symbols even where the study used another organism, and not in the table's order.

Column: molecules-27-05449.nxml--Name
Caption: SYBRTM Green Master Mix value. The cDNAs were amplified using the primers listed in **Table 1**  List of primers used for quantitative real-time PCRGAPDHMITFTyrosinaseTyrp1DCTOCA2ERK1ERK2
Genes (6): DCT GAPDH MAPK1 MAPK3 MITF OCA2
